Paper: PMC11160568
Gene lists read by software from the paper's tables and supplementary files (Rummagene). Names were converted to human gene symbols, whatever the organism studied; row order is not kept.

Column: media-1.xlsx-Table_S4-Egg_Nogg
Genes (186): ACE ACSL4 ACSL6 ACTB ADGRD1 ALPL ALYREF AMD1 ANK2 ATP2A2 BHMT CA2 CA4 CAPN9 CAV1 CCNB1 CCT7 CELF4 CHRNA7 CNGA2 CNTNAP1 COL4A2 CPB1 CPB2 CPLX1 CRABP1 CRACR2A CRISP2 CROCC CTRB1 CTSB CTSL CUBN DAZAP1 DCAF13 DLG3 DNM1 DYNLL2 DYNLT5 EEF1A1 EEF1B2 EEF2 EIF3D EPHA5 EPHA6 ERBB2 ERO1B ESRP2 EYA1 EYS F12 FABP3 FABP7 FAM177A1 FBL FEZF2 FGFR4 FHAD1 FHL2 FOXJ2 FOXK2 FOXO3 FOXP4 GALE GGH GRIA2 GRID1 GRIK1 GRIK3 GRIN2B H3C2 HES1 HMCN1 HMX3 HSPA1A JPH3 KCNQ4 KIF26B KLC1 KLF11 KYNU LAMA2 LENG8 LGALS9 LHX1 MEF2C MEGF11 METAP2 MIP MMEL1 MPDZ MRC1 MT-CO1 MT-ND1 NIM1K NPSR1 NRXN2 NSA2 NTN1 P4HB PADI1 PALS1 PDE3A PDE9A PDLIM5 PES1 PKD1L2 PKD2 PLAC8 PLCB4 PLS3 PNO1 POU3F4 PRKACB PRSS8 PTGES3 RABIF RBM24 RBM38 ROBO3 RPL13A RPL17 RPL18 RPL19 RPL23 RPL27A RPL3 RPL35A RPL37A RPL6 RPL9 RPLP0 RPS12 RPS19 RPS24 RPS25 RPS3 RPS5 SALL1 SELENOW SELP SEMA5A SERPINB6 SGK3 SIX2 SLC13A1 SLC13A5 SLC17A5 SLC17A6 SLC20A2 SLC24A4 SLC26A2 SLC26A5 SLC28A3 SLC34A2 SLC35C1 SLC39A6 SLC47A1 SLC4A7 SLC5A8 SMTN SNAP25 SP5 ST14 STAB2 SUMO2 SYT11 SYT16 SYT17 SYT2 TEKT1 TEKT2 TEKT3 TEKT4 TMPRSS6 TNNI1 TNNT2 TPT1 TRIO TRPA1 TUBA1A UNC13C UNC5B USP5 VKORC1L1 WDFY2

Column: media-1.xlsx-Table_S5-Egg_Nogg
Genes (49): ANKMY2 ATP2A2 BHLHE22 BSX C1QL4 C1QTNF3 CAMK2G CHRM5 CHRNA7 COL4A2 CPLX1 CRYAB DCLK2 EBF3 EGR1 GATA3 GCH1 GGACT GNAL GNRHR GPR83 GRK3 HSP90B1 IRGC JPH3 KCNB1 KIF26B LAMC3 MEGF11 MPDZ NOS1AP PDLIM5 PITX1 PRKAR1A PTPRD RGS7 SLC18A1 SNAP25 SYT11 TMSB4X TNNI1 TNNT2 TRPM2 TTC16 TTN UNC13C UNC80 UNCX VDR

Column: media-1.xlsx-Table_S6-EggNOGG
Genes (196): AGO1 AHCY ALDH1L2 ALDH2 ALYREF ANAPC11 ANP32A ANP32E ATP5F1A ATP5F1B ATP5F1C ATP5MC2 ATP5MF ATP5PB ATP5PO ATPAF2 BAZ1B CBX1 CCNT2 CCT4 CCT6A CELF4 CNBP COX6B1 CS CTPS1 CYCS DAZAP1 DBI DDX39B DDX56 DDX6 DHX16 DKC1 DNAJA2 EEF1A1 EEF1B2 EEF1G EEF2 EIF1AX EIF3C EIF3D EIF3F EIF3G EIF3H EIF3I EIF4A2 EIF5A ELOF1 ETFB FAU FBL FGFR1 FGFR3 FGFR4 FLOT2 GAR1 GNL2 GPT2 GTPBP4 H2AZ1 H3-5 H3C2 HMG20A HMGB1 HMGB2 HSPA9 HSPD1 KLF5 KPNA4 LAMB1 LBR LSM14A MAK16 MAT1A MCM3 MCM4 MKNK1 MRPL12 MRPL51 MRTO4 MSI1 MT-ND4 NACA NAP1L4 NARS2 NCAPH NHP2 NOP10 NOP56 NOP58 NSA2 PA2G4 PABPC4 PABPN1 PARP1 PCNA PGK1 PHB1 PNO1 PPIF PPM1G PRMT8 PSMA3 PTGES3 RAB6B RACK1 RAD23A RAN RDX RHOA RPL10A RPL11 RPL12 RPL13 RPL13A RPL14 RPL17 RPL18 RPL18A RPL19 RPL22 RPL23 RPL23A RPL24 RPL27 RPL27A RPL29 RPL31 RPL32 RPL34 RPL35A RPL36 RPL37 RPL37A RPL39 RPL4 RPL5 RPL6 RPL7 RPL7A RPL8 RPLP0 RPS10 RPS11 RPS12 RPS13 RPS14 RPS15 RPS16 RPS19 RPS2 RPS20 RPS21 RPS23 RPS24 RPS25 RPS26 RPS27A RPS27L RPS29 RPS3 RPS3A RPS4X RPS5 RPS6 RPS7 RPS8 RPSA RRM2 RRS1 RSL24D1 SERBP1 SET SLC25A3 SLC6A19 SNU13 SRSF10 SRSF2 SRSF7 SSB STIP1 STXBP5 SUMO2 SUPT16H TIMM13 TIMM17B TMEM14C TPT1 TUBA1A UBA52 UQCRFS1 VARS1 VDAC3 YBX2 YWHAE

Column: media-1.xlsx-Table_S8-Gene
Genes (129): AATF BMS1 BUD23 DCAF13 DDX10 DDX24 DDX47 DKC1 EIF4A3 EMG1 ESF1 FBL FCF1 GAR1 GNL3L GRWD1 HEATR1 IMP3 IMP4 KRI1 KRR1 LTV1 MDN1 MPHOSPH10 MRTO4 NGDN NIFK NIP7 NOC2L NOC4L NOL6 NOLC1 NOM1 NOP10 NOP14 NOP16 NOP58 NOP9 NSA2 NUP107 NUTF2 PCNA PDCD11 PES1 PNO1 PWP2 RAE1 RBM19 RCL1 RIOK2 RPF1 RPF2 RPL10 RPL11 RPL12 RPL14 RPL17 RPL18 RPL18A RPL19 RPL21 RPL23 RPL24 RPL26 RPL27 RPL27A RPL28 RPL3 RPL30 RPL35 RPL35A RPL36 RPL37A RPL39 RPL3L RPL4 RPL5 RPL6 RPL7 RPL7A RPL8 RPL9 RPLP0 RPLP1 RPLP2 RPS10 RPS11 RPS12 RPS13 RPS14 RPS15 RPS16 RPS17 RPS2 RPS20 RPS21 RPS24 RPS26 RPS27A RPS29 RPS3 RPS3A RPS4X RPS5 RPS6 RPS7 RPS8 RPS9 RRP12 RRP9 RRS1 SDAD1 SEC13 TBL3 TMA16 TSR3 UBTF UTP11 UTP15 UTP18 UTP3 UTP6 WDR12 WDR36 WDR43 WDR46 WDR75 XPO1 XPO5
